Paper: PMC10362501
Gene lists read by software from the paper's tables and supplementary files (Rummagene). Names were converted to human gene symbols, whatever the organism studied; row order is not kept.

Column: mmc2.xlsx-CM_UNC_gel2-ID; mmc2.xlsx-CM_UNC_gel2-ID_1
Caption: were a number of well-known UNC45B binding partners (e.g., MYH6, HSP90AA1, HSP90AB1 and HSP70) (**Table S3**)  Table S3. Protein lists from Co-IP followed by mass spectrometry
Genes (1101): A2M, AAAS, AACS, AARS1, AASS, ABCD3, ABCE1, ABCF1, ABCF3, ABI1, ABI2, ACACA, ACAD9, ACAP2, ACBD3, ACLY, ACO1, ACO2, ACSL3, ACSL4, ACTB, ACTG2, ACTN1, ACTN2, ACTN3, ACTN4, ADAR, ADD1, ADD2, ADD3, ADNP, AFDN, AFG2A, AFG3L2, AGO1, AGO2, AGO3, AGPS, AHCYL1, AIFM1, AKAP8, AKAP8L, ALB, ALDH16A1, ALDH18A1, ALG13, ALPL, AMPD2, ANAPC5, ANKFY1, ANTXR1, ANXA2, ANXA6, AP1B1, AP1G1, AP1G2, AP2A1, AP2A2, AP2B1, AP3B1, AP3B2, AP3D1, APEH, APP, ARAF, ARCN1, ARG1, ARHGAP11A, ARHGAP12, ARHGAP21, ARHGAP22, ARHGAP42, ARHGEF1, ARHGEF10, ARHGEF2, ARHGEF7, ARID3A, ARID3B, ARMCX2, ASCC2, ASH2L, ASMTL, ASPSCR1, ATAD3A, ATAD3B, ATG13, ATIC, ATP1A1, ATP2A2, ATP2C1, ATP6V0A1, ATP6V0A2, ATP6V1A, ATXN2L, BAG3, BCAM, BCLAF1, BEND3, BNC2, BRAT1, BRCA2, BUB1, BUB1B, C1orf226, CAD, CADPS2, CALD1, CAMKV, CAMSAP3, CAND1, CANX, CAPN1, CAPN5, CAPN6, CAPRIN1, CARM1, CARS1, CASK, CASP14, CCAR1, CCAR2, CCDC47, CCDC6, CCNK, CCNT2, CCT3, CCT4, CCT5, CCT6A, CCT7, CCT8, CD2AP, CDC23, CDC27, CDC5L, CDC73, CDH1, CDH2, CDK11A, CDK15, CDKAL1, CDKN2AIP, CECR2, CEP70, CEP72, CEP85, CGN, CGNL1, CHD4, CIP2A, CKAP4, CKAP5, CLASP1, CLASP2, CLCC1, CLDN6, CLINT1, CLIP2, CLPX, CLTC, CMTR1, CNNM3, CNOT10, COBL, COG2, COG3, COG4, COLGALT1, COPA, COPB1, COPB2, COPG1, COPG2, CORO1C, CPSF2, CPSF3, CPSF6, CRMP1, CRYBG1, CSDE1, CSE1L, CSTF2, CSTF2T, CSTF3, CTNNA1, CTNNB1, CTNNBL1, CTNND1, CTPS1, CTPS2, CTTN, CTTNBP2NL, CUL1, CUL2, CUL3, CUL4A, CUL4B, CUL5, CUX1, CWC22, CYFIP1, DAPK1, DAXX, DBN1, DBR1, DCD, DCP1A, DCTN4, DDB1, DDX1, DDX17, DDX18, DDX20, DDX21, DDX23, DDX3X, DDX41, DDX46, DDX5, DHX15, DHX36, DHX38, DHX40, DHX9, DIS3, DIXDC1, DKC1, DLAT, DLGAP5, DNAAF5, DNAJC10, DNAJC11, DNAJC16, DNAJC2, DNM1L, DNM2, DNM3, DNMT3B, DOCK7, DPP3, DPY19L1, DPYSL2, DPYSL3, DSC1, DSG1, DSG2, DSP, DVL3, DYNC1H1, DYNC1I2, DYRK1B, E2F7, EDC3, EEF1A1, EEF1D, EEF2, EFTUD2, EHD1, EHD4, EIF2AK2, EIF2AK3, EIF2AK4, EIF2B4, EIF2B5, EIF3A, EIF3B, EIF3C, EIF3D, EIF3L, EIF4B, EIF4G1, EIF4G2, EIF5B, ELAC2, ELMO1, ELMO2, ELP1, ELP2, EMC1, EML4, ENAH, EPB41, EPB41L2, EPB41L3, EPHA1, EPHA6, EPN1, EPPK1, EPRS1, EPS15L1, ERC2, ERCC2, ERCC3, ERVMER34-1, ESRP1, ESYT1, ESYT2, EWSR1, EXD2, EXOC1, EXOC2, EXOC4, EXOC5, EXOC6B, EXOC7, EXOSC10, EXOSC9, EZR, FAF1, FAM234A, FAM91A1, FARP1, FARSB, FASN, FASTKD5, FBXO21, FBXO30, FBXO46, FERMT2, FIP1L1, FKBP10, FLCN, FLG2, FLII, FLNA, FLNB, FLNC, FNBP1L, FOXP1, FOXP4, FUBP1, FUBP3, FUS, FXR1, FXR2, G3BP1, G3BP2, GALNT3, GANAB, GAPDH, GAPVD1, GARS1, GART, GATAD2A, GATAD2B, GCN1, GEMIN5, GFM1, GFPT1, GFPT2, GIT1, GLB1, GLDC, GLG1, GMPS, GNL3, GNL3L, GNS, GOLGA5, GOLM1, GOLM2, GPC4, GPD2, GPHN, GPS1, GRAMD1A, GRIPAP1, GSN, GSPT1, GSPT2, GTF2F1, GTF2I, GTF3C2, GTF3C3, GTF3C4, GTF3C5, GTPBP1, GTSE1, GUF1, GYG2, GYS1, H1-3, H1-5, H2BC21, H4C1, HACD3, HACL2, HADHA, HAUS3, HBS1L, HCFC1, HDAC1, HDAC2, HDX, HELLS, HIP1, HK1, HK2, HM13, HMMR, HNRNPH1, HNRNPK, HNRNPL, HNRNPLL, HNRNPM, HNRNPR, HNRNPU, HNRNPUL1, HOOK1, HOOK2, HPS6, HRNR, HSD17B4, HSP90AA1, HSP90AB1, HSP90B1, HSPA1A, HSPA2, HSPA4, HSPA5, HSPA8, HSPA9, HSPD1, HSPH1, HTATSF1, HUWE1, HYOU1, IARS1, IDE, IGF1R, IGF2BP1, IGF2BP2, IGF2BP3, IK, IKBKB, ILF3, IMMT, INTS10, INTS13, INTS4, INTS7, INTS9, IPO11, IPO5, IPO7, IPO8, IPO9, IQGAP1, IRF2BP1, IRF2BPL, ISYNA1, ITGB1, IVNS1ABP, IWS1, JAK1, JPH1, JUP, KARS1, KAT7, KATNB1, KDM1A, KEAP1, KHDRBS1, KHSRP, KIF11, KIF1A, KIF20A, KIF22, KIF23, KIF2A, KIF2C, KIF5B, KIF5C, KIFC1, KLC1, KLC2, KLC4, KLHL22, KLHL7, KPNB1, KPRP, KRT1, KRT10, KRT14, KRT16, KRT17, KRT18, KRT2, KRT4, KRT5, KRT6A, KRT6B, KRT72, KRT77, KRT78, KRT8, KRT80, KRT9, L1TD1, LAD1, LARP1, LARP4, LARP7, LARS1, LARS2, LAS1L, LBR, LCK, LEO1, LETM1, LGALS3BP, LIG3, LIMA1, LIMD1, LLGL1, LMNA, LMNB1, LMNB2, LMO7, LMOD1, LONP1, LONP2, LPP, LRCH2, LRCH3, LRCH4, LRP1, LRPPRC, LRRC40, LRRC47, LRRC8A, LRRFIP2, LRRN4, LSG1, LSM14A, LSR, LSS, LTF, LUC7L3, LUZP1, LZTS2, LZTS3, MAD1L1, MAGED1, MAGED2, MAGED4, MAP1B, MAP3K7, MAP4, MAP7, MAPK6, MAPKAPK5, MARCKS, MARK1, MARK2, MARK3, MARS1, MATR3, MAVS, MCCC1, MCM2, MCM3, MCM4, MCM5, MCM6, MCM7, MCMBP, METTL13, METTL3, MFAP1, MFN1, MFN2, MGA, MIB1, MIOS, MKI67, MKLN1, MLH1, MME, MMS19, MMUT, MOGS, MON1B, MPRIP, MRE11, MSH2, MSH6, MSN, MTA1, MTA2, MTA3, MTDH, MTHFD1, MTHFD1L, MTMR1, MTMR12, MTMR14, MTREX, MYBPC3, MYH10, MYH14, MYH6, MYH9, MYO1B, MYO1C, MYO1D, MYO1E, MYO5B, MYO6, N4BP3, NAA15, NAA25, NACC1, NADSYN1, NARS1, NASP, NAT10, NBN, NCAPG, NCAPH, NCBP1, NCDN, NCKAP1, NCKIPSD, NDC80, NDUFS1, NEBL, NEDD1, NEDD4L, NELFA, NELFB, NELFCD, NEXN, NLGN4X, NLN, NLRP2, NMT1, NOA1, NOL11, NOMO1, NONO, NOP58, NOP9, NOS1AP, NPEPPS, NPLOC4, NRBP1, NSF, NSRP1, NSUN2, NT5C2, NUCLEOLIN, NUFIP2, NUMB, NUP107, NUP155, NUP160, NUP205, NUP58, NUP62, NUP85, NUP88, NUP93, NUP98, NXF1, OBI1, OCLN, ODF2L, OGDH, OGT, OPA1, ORC2, ORC3, OS9, OSBP, OSBPL10, OSBPL11, OSBPL8, OSBPL9, OTUD4, P3H1, PABPC1, PABPC4, PACSIN2, PAF1, PAK2, PAK4, PALD1, PALM2AKAP2, PALS1, PANK4, PAPSS1, PAPSS2, PARN, PARP1, PCCA, PCK2, PCM1, PDCD6IP, PDIA4, PDPR, PDXDC1, PES1, PEX5, PFKFB2, PFKFB3, PFKL, PFKM, PFKP, PGM2L1, PGM3, PHGDH, PIAS2, PIBF1, PICALM, PIGS, PIK3C3, PIK3R2, PIP5K1A, PIP5K1C, PKM, PKP2, PKP4, PLAA, PLD2, PLEC, PLEKHA5, PLEKHG3, PLEKHO2, PLK1, PLOD1, PLOD3, PLS1, PLS3, PNPT1, PODXL, POGK, POLA2, POLD1, POLD3, POLR1B, POLR3E, POR, POU2F1, PPIL4, PPM1B, PPM1G, PPP1R10, PPP1R12A, PPP1R18, PPP1R21, PPP2R5D, PPP4R1, PPP4R2, PPP4R3A, PRC1, PREP, PRKCI, PRKCSH, PRKDC, PRMT5, PRPF3, PRPF31, PRPF40A, PRPF6, PSIP1, PSMC1, PSMD1, PSMD2, PSMD3, PSPC1, PTBP1, PTCD3, PTPRD, PTPRF, PUF60, PUS7, PXN, PYGB, PYGL, QARS1, QSOX2, RAB11FIP1, RACGAP1, RAD17, RAD21, RAF1, RAI14, RALBP1, RANBP10, RANBP2, RANBP3, RANBP9, RANGAP1, RARS1, RBBP5, RBM10, RBM12, RBM14, RBM25, RBM26, RBM39, RBM5, RBM6, RCOR1, RCOR2, RDX, RECQL, REPS1, REST, RHOT1, RHOT2, RHPN2, RIC8A, RIF1, RIOK1, RIPOR2, RNF20, ROCK1, RPA1, RPAP2, RPAP3, RPL13, RPL18, RPL24, RPL3, RPL4, RPL6, RPL7A, RPN1, RPN2, RPS2, RPS3, RPS6, RPS6KA1, RPS6KA3, RPS8, RPS9, RRBP1, RRM1, RTF1, RTKN, RUFY1, S100A8, SACK1D, SALL2, SALL4, SAMHD1, SART1, SART3, SCFD1, SCYL2, SDAD1, SDHA, SEC23A, SEC23B, SEC23IP, SEC24D, SEC31A, SEL1L, SEPTIN9, SERPINB12, SERPINB3, SETMAR, SF1, SF3A1, SF3A2, SF3B1, SF3B2, SF3B3, SFPQ, SH3BP1, SHKBP1, SHROOM2, SHTN1, SIPA1, SKIL, SLAIN1, SLAIN2, SLC16A1, SLC1A3, SLC1A5, SLC25A12, SLC25A13, SLC25A3, SLC25A5, SLC25A6, SLC27A4, SLC2A1, SLC2A3, SLC38A1, SLC38A2, SLC3A2, SLC5A6, SLFN13, SMARCAD1, SMARCC1, SMC3, SMCHD1, SMG9, SMPD4, SMPDL3B, SND1, SNRNP70, SNW1, SNX1, SNX18, SNX2, SNX27, SNX33, SNX9, SORBS2, SORT1, SPATS2L, SPECC1, SPECC1L, SPIN1, SPINDOC, SPTAN1, SPTBN1, SRP68, SRP72, SRPK1, SRPRA, SRRM2, SRRT, SRSF11, SRSF4, SSRP1, STAG2, STAT1, STAT3, STIM1, STIP1, STK38, STK38L, STRBP, STRN, STRN3, STRN4, STT3A, STT3B, STXBP3, SUN2, SUPT16H, SUZ12, SYNCRIP, TAB1, TAB2, TAB3, TACC3, TAF15, TAF4, TAF5, TARS1, TARS2, TAX1BP1, TBC1D15, TBC1D17, TBK1, TCOF1, TCP1, TDP1, TELO2, TERF2, TEX10, TF, TFCP2, TFG, TFIP11, TFRC, TGM3, THNSL1, THOC1, THOP1, THRAP3, TJP1, TJP2, TKT, TLE1, TLE3, TLK1, TLK2, TMEM165, TMPO, TMTC3, TNPO1, TNPO2, TNPO3, TNRC6B, TOM1, TOMM70, TOP1, TOX4, TPRN, TPX2, TRAP1, TRAPPC12, TRIM24, TRIM28, TRIM32, TRIM33, TRIM71, TRIOBP, TRMT1, TRMT1L, TTC27, TTC7B, TTK, TTLL12, TTN, TUBA1A, TUBA1C, TUBB, TUBB2B, TUBGCP2, TUBGCP3, TXLNA, TXLNG, U2AF2, UBA1, UBA2, UBA52, UBE2O, UBE3A, UBQLN1, UBTF, UBXN4, UBXN7, UFL1, UGGT1, UHRF1, UNC45A, UNC45B, USO1, USP10, USP11, USP15, USP39, USP5, USP7, USP9X, UTP25, VAC14, VARS1, VCL, VCP, VIL1, VPS11, VPS16, VPS18, VPS33A, VPS35, VPS41, VPS51, VPS52, VPS53, VRTN, WAC, WASF2, WASHC2C, WASHC5, WDHD1, WDR1, WDR26, WDR43, WDR48, WDR6, WDR70, WDR77, WFIKKN1, WFS1, WRNIP1, XAB2, XPO1, XPO5, XPO7, XPOT, XRCC1, XRCC5, XRCC6, XRN2, YARS1, YBX1, YME1L1, YTHDF1, YTHDF2, YY1, ZBED5, ZBTB39, ZC3H11A, ZC3HAV1, ZNF185, ZNF254, ZNF326, ZNF599, ZNF639, ZNF8, ZW10, ZWILCH, ZYX
